Source: Rummagene, which extracts columns of genes from supplementary tables. Genes are given as human symbols even where the study used another organism, and not in the table's order.

Genes (13): ARPC5 MAGEA4 ADGRA3 RAD21 ZBTB16 YAP1 ACTB RET UCN RNF144B CLIC3 UCHL1 THY1
Column: research.0544.f1.docx-2-Genes

Genes (8): GFRA1 THY1 ZBTB16 YAP1 DDX4 RAD21 UCHL1 ADGRA3
Column: research.0544.f1.docx-3-Antibodies

Genes (8): NEDD4 YAP1 RNF144B PCNA ARPC5 RAD21 PDK1 ACTB
Column: research.0544.f1.docx-5-Antibodies

Paper: PMC11628678
